Paper: PMC5723091
Source: Rummagene, which extracts columns of genes from supplementary tables. Genes are given as human symbols even where the study used another organism, and not in the table's order.

Column: 13072_2017_169_MOESM2_ESM.xlsx-Demethyl_TFs-Enriched_gene_ontology_and_specifically_expressed_tissue_at_demethylated_genes; 13072_2017_169_MOESM6_ESM.xlsx-Sheet1-Primer_list_for_bisulfite-PCR-sequencing
Caption: full list of significantly enriched GOs or specifically expressing tissues shown in Additional file **2**  Additional file 2. Full list of gene ontology and specifically expressing tissue enrichment analysis. p values were computed by Fisher’s exact test
Genes (9): CEBPB, MAFB, RUNX3, GATA2, NR4A2, MYOD1, CEBPA, TBX5, SPI1

Column: 13072_2017_Article_169.nxml--Gene_symbol
Caption: Because we used 29**3**  Number of promoter-associated demethylated CpGsRUNX3GATA2CEBPBMAFBNR4A2MYOD1CEBPATBX5SPI1RUNX1All probes
Genes (15): CEBPA, GATA2, HNF4A, RUNX3, PAX4, TBX5, POU5F1, NKX2-5, NR4A2, HNF1A, CEBPB, SOX2, MAFB, NANOG, MYOD1

Column: 13072_2017_Article_169.nxml--Gene
Caption: Because we used 29**3**  Number of promoter-associated demethylated CpGsRUNX3GATA2CEBPBMAFBNR4A2MYOD1CEBPATBX5SPI1RUNX1All probes
Genes (14): MAFB, PAX4, POU5F1, MYOD1, SOX2, NR4A2, RUNX3, GATA2, HNF1A, TBX5, CEBPA, HNF4A, NANOG, CEBPB

Column: 13072_2017_Article_169.nxml--Demethylating_TF
Caption: Because we used 29**3**  Number of promoter-associated demethylated CpGsRUNX3GATA2CEBPBMAFBNR4A2MYOD1CEBPATBX5SPI1RUNX1All probes
Genes (10): RUNX1, TBX5, GATA2, MAFB, CEBPA, NR4A2, CEBPB, RUNX3, MYOD1, SPI1
